Paper: PMC12892938 (part 2 of 3)
Gene lists read by software from the paper's tables and supplementary files (Rummagene). Names were converted to human gene symbols, whatever the organism studied; row order is not kept.

Column: mbio.03194-25-s0004.xlsx-E2_and_TOPBP1_Comparison-Unnamed_4
Genes (217): ATP5F1A, RPN1, HSPA8, TKT, MCCC2, S100A2, TPI1, MTHFD1, GLS, ATP6V0D1, HADHB, PKP3, HSP90B1, MCCC1, SERPINB5, ANXA7, HNRNPD, RPS13, RPL13, ARF5, RAN, RPL23A, IFI16, S100A14, SLC1A5, JUP, YWHAG, S100A6, ATP1A1, CALR, ACTC1, P4HB, CAVIN1, H1-10, FSCN1, MYH9, TRAP1, CFL1, DDX17, HYOU1, ATP1B3, HNRNPH1, H2AX, PLP2, HSPA1B, PDIA6, GNB2, SLC2A1, RPS7, RPS11, TUBB6, FASN, LDHB, ACTN1, NUCLEOLIN, DSP, HSPE1, HSPD1, TUBB4B, CYB5R3, HSD17B10, STOML2, RPS25, YWHAZ, SLC25A5, SEPTIN9, RPS24, ANXA11, COPA, CCT7, RPL27, LMNA, HSPB1, DDX3X, KHSRP, CCT2, ATP5PD, DSC1, CYB5R1, RPS2, RPL31, CANX, CCT6A, PARK7, SUCLG1, H1-3, ALDOA, PCCB, TMED7, H1-5, RPL27A, HNRNPC, RPS19, RAB5C, FUBP1, MYL12B, S100A11, RPS17, PRDX2, RPS16, ATP2A2, RPL7, IDH2, HNRNPL, H2BC12, TMEM109, TAGLN2, ACADM, FLNB, GAPDH, TMED9, CSTA, PABPC1, LONP1, RPS3, HNRNPU, SND1, PSMA7, FLNA, HSP90AB1, RPSA, MYL6, PCK2, RPS9, EPRS1, VDAC1, TMED4, ALDH1A3, CCT8, MTHFD1L, RAB1A, ANXA1, RPS14, ATP5PB, CCT5, CKAP4, LAP3, SAR1A, MFGE8, ETFB, LGALS1, EEF1A1, SLC3A2, RPL4, EEF2, PRKDC, RPN2, SEC22B, RPS18, RPL7A, NACA, ITGB4, MYO1B, HSPA9, DYNC1H1, PHB2, VIM, ATP5F1C, PFN1, HNRNPA2B1, RPS8, SHMT2, ARL6IP5, AHNAK2, AHNAK, HNRNPK, RPL13A, EZR, VDAC2, PYCR1, SFN, VAPA, PC, KRT78, HADHA, CCT4, ENO1, SDHA, ATP5F1B, RPL26, TUFM, ANXA2, RPS10, DHCR7, RPL34, MYOF, HSP90AA1, TUBB2A, GCDH, PLEC, TUBB, DNAJA3, CD9, TUBA1A, YWHAQ, ALDH18A1, S100A10, SSR4, OAT, SLC7A5, NPM1, ACACA, ITGA6, PCCA, GALNT3, ACTR3, TUBA4A, LYPLA2, IQGAP1, TMED10, PKM, SUCLG2, HSPA5, BCAP31, TFG, LDHA, PDHB

Column: mbio.03194-25-s0004.xlsx-E2_and_TOPBP1_Comparison-Unnamed_5
Genes (151): DHX15, SEC61A1, RPLP0, MVP, GLUD1, TPM4, CSTF2, CHD4, SLC16A1, CASP14, HNRNPUL2, EXOSC4, SNRPD3, RPL6, NAT10, RAB35, PRPF19, SYNCRIP, RPL36, RPL36A, NUMA1, CPNE3, TCOF1, PRMT1, PAICS, XRCC6, NPTN, PCBP2, S100A8, USO1, PSMD11, GOT2, NIPSNAP1, RPL14, ATP5MK, EIF3A, DNAJC13, OGDH, EFTUD2, TMED5, SHTN1, CAPZA1, RPS27, SRP68, ATP5MG, MX1, FDXR, MAOA, CDC37, GTPBP4, SEC62, PEX14, ACSL3, KIF5B, LARS1, SF3B3, NAA35, ETFA, RPL8, ECHS1, PSMC5, FBL, DHX9, NPC1, HPX, ECHDC1, TECR, SNRPD2, CSNK2A1, CORO1C, SRSF1, SNRNP200, PRDX5, COX4I1, S100A16, IDH1, PSMD13, MSN, RPL10, HP1BP3, SF3B4, NRAS, EIF3F, RPL15, UBE2V2, KRT18, KTN1, PIP, HNRNPH3, FABP5, PRDX4, OGA, G6PD, PPP2CA, PRPF40A, DIAPH1, RAB2A, DLD, RPL3, NSDHL, H2AZ1, DLST, SNRPB, SERPINH1, CALU, IMP3, GARS1, RCN1, ARF3, ARL8B, IDH3A, RAB8A, GANAB, EIF2S2, PKP1, RAB11B, PRPF8, RPL24, ITGA3, GNAI1, NCSTN, RPL10A, RPL18, ALDH4A1, EHHADH, ARPC3, SPTAN1, BABAM2, ILF3, DPYSL2, SURF4, RPS3A, CSRP1, FTH1, MRE11, RACK1, ACAT1, CTSB, TPM3, MAP4, DDX54, RPL19, PUF60, ITGB1, MRPL57, RPS15, PI4K2A, SF3B6, H1-0, CS, KLC1

Column: mbio.03194-25-s0004.xlsx-Monolayer_and_Calcium-E2
Genes (1788): DDX6, CDH3, PDLIM7, RANGAP1, ASCC2, BAG3, RAP2B, SMARCC2, GPI, NIPSNAP1, XRCC6, KIF2A, ATG7, RPL36, SERPINB2, DPP9, PDS5A, SERPINB8, RND3, HADH, PDLIM5, SDHB, HP1BP3, PFKM, SNRPA, STX16, COPS3, BCL10, ECH1, LIMA1, UBE2N, H2AZ1, DDX5, AJUBA, EMC3, EIF4E, LRRFIP1, SEPTIN10, DCTPP1, PIGK, STRAP, EI24, PKP1, SNU13, VAMP3, APEH, ZC3HAV1, SSH3, VPS4A, ARPC1B, SRSF6, SLC25A17, DLD, LZIC, GBA1, PSMB7, NCLN, SLC12A4, SLC12A9, RAD23A, TMBIM1, CNPY2, PSMB3, EIF3K, PDXK, RCC1, PEA15, LAMB1, STRN, SNRNP70, S100A13, CYGB, PGAM5, LETM1, CAPRIN1, DCTN3, CAPN1, AASDHPPT, RAB1B, LMNB1, SRSF3, TFRC, NCSTN, NUCB2, HSD17B4, ILF3, RALY, VAPB, UGP2, PRKCSH, PSME1, RPS12, BLVRB, PTRHD1, COTL1, AP3M1, OSTF1, NDUFA13, FABP5, ARGLU1, FN1, LAD1, NDUFA10, RHOA, ALYREF, NUDC, SURF4, FKBP9, ACAT2, MYO18A, SEC24C, S100A16, DRG1, DNAJB1, WDFY1, SNRPD1, ITCH, CIB1, BPNT2, FLII, MRPL1, VPS36, HSPH1, TXNDC5, SKIC3, CHD4, TM9SF2, PICALM, PRPS1, NDUFV1, SLC75A1, ATP6V1A, HM13, GRPEL1, TBL2, NIT1, ZYX, RPS15A, RTN3, GTF2F2, SSB, ARL2BP, RPL37A, NPLOC4, TM9SF4, U2AF1, HPRT1, GOLGA2, LYAR, EHD2, LMAN2, CLNS1A, RABGGTA, LRRC40, ADAR, PEX11B, TPR, CHERP, CAPNS1, HEXB, RBBP4, FTO, TMED5, VPS29, XRN2, PNP, PPP1CB, SNRNP200, GTPBP4, LAMC2, SKIC2, SHMT1, MARS1, NANS, EML4, DCTD, IST1, PFN2, PGM3, DBNL, PNPO, CS, ASPH, DNAJC8, FAM133B, COPZ1, CIRBP, PTRH2, ANXA3, MAP2K2, DRAP1, PFDN1, SLC38A1, HEBP1, CYFIP1, NDRG1, DNAJA2, PABPC4, PRDX6, MRPL57, NUP43, MTHFD2, KCMF1, COMMD3, ALG5, NIPSNAP2, AGPS, DHX15, UBR4, NIBAN2, URM1, MVK, PLOD3, CEBPZ, PMM2, AARS1, MAOA, EIF4H, RANBP1, RELA, EIF4A2, SCARB1, UBLCP1, H2BC11, FKBP3, CARM1, WDR11, HLA-E, MAGOHB, RCC2, CD81, BCLAF1, CORO1A, SET, SLC4A7, PPCS, DDX21, SMCHD1, MRPL24, PRMT1, MYD88, LARP1, RPL30, HMGCS1, FLOT2, IDE, CCAR1, FARSB, SEC61A1, STT3B, PPM1G, RECQL, MIF, TBCD, UBXN4, CACYBP, COL7A1, AGK, ACY1, SLIRP, USP9X, STK10, AP1M2, NRDC, PI4K2A, SLC16A3, CPD, SPINT2, VPS26A, SRI, YBX3, SPAG9, FAM114A1, GARS1, COX4I1, NUP50, SF3B2, TXNDC12, MCM6, RPL18, PTBP1, TM9SF3, DPYSL2, LSS, TMX1, AP2M1, MAT2A, SRSF11, CALU, ANXA8L1, PPP6R3, ANTXR2, CHMP1B, RO60, CSE1L, HMGB3, ITGA5, SLC25A24, THOC3, PSMD14, TMX3, SAE1, ATP2B4, PRKACA, RPL3, ARL2, DHX30, PTPN1, AP1G1, RBM17, AIP, RSL1D1, MT-CO2, EIF2S2, TNPO1, DEK, ERGIC1, MBOAT7, SARNP, ZMPSTE24, KCTD12, P4HA1, NUP58, SKP1, RPS6KA1, EIF4G2, SLC25A1, SRPRB, PRPF40A, RHOT2, CAPZA2, PTGES, RNPEP, BUB3, SLC35B2, SAP30BP, PCNP, B4GALT1, PREP, PTMA, UBE2K, THYN1, THBS1, GALNT7, GDI1, OTUB1, EEF1B2, CNOT7, GALK1, ARPC5, DFFA, DDX39B, RAD23B, SH3GLB1, TSN, JPT2, MCFD2, PSMA3, CASP1, NOP14, GLRX3, CPPED1, NAV1, IGSF3, GET3, FEN1, HMGA1, PLAU, SF3A2, GGH, PRPF19, RPAP3, UBE2M, MOB1B, PCMT1, PCYOX1, UROD, PBXIP1, CTNNB1, VARS1, FDXR, EIF1AY, CPNE3, UBXN6, GOT2, TOMM70, MPRIP, NUP62, NUDCD1, BAIAP2L1, DNPEP, EPS15, EMC6, SH3BGRL3, NSFL1C, SFXN3, SRSF7, LRRFIP2, FMR1, TPBG, GNB1, CSNK2B, PYCR3, GYS1, CAPZA1, TMEM214, EIF3E, GFPT1, PFKL, POLR2B, GRB2, OS9, BLVRA, NONO, LLGL1, CHMP5, AUP1, PRPF4, FTH1, ITGA2, APMAP, LRPAP1, TCOF1, DAD1, SCD, BCCIP, DSC3, SPCS2, CYBRD1, QDPR, PGM2, VANGL1, CD2AP, PPP3R1, GANAB, FAF2, OPTN, ACTR10, CTSA, SLC9A1, DSG2, COPG2, RBM12, ELOC, FXR1, ARFGAP3, SF3B1, SNAP23, WBP2, DCTN4, RAC2, TBCB, SETD3, MEMO1, NT5E, SLC25A4, SPINT1, ACACB, HPCAL1, USO1, PPID, DLG1, TBCA, PTPN23, DLGAP4, POR, SEPHS1, RAB18, DYNC1LI1, VBP1, GLUD1, ILF2, ILK, SH3GLB2, SDCBP, MAP2, ARL1, CDC37, NCBP1, PAK2, CDC42EP1, DOCK7, THOP1, EML2, MDH2, PEX14, STUB1, EHD1, RPL32, SNX3, SLC33A1, TRIM28, DIS3, IMPDH2, HINT1, NUMA1, PSME3, ATP5MK, LCLAT1, CCDC124, EIF3A, RAVER1, COLGALT1, AKT1S1, ADPRS, SART3, UCHL5, SNRPD3, COMMD8, FIP1L1, EEA1, NHLRC2, GSTO1, DNAJC7, ATG12, PBDC1, TIPRL, PAFAH1B3, FGFBP1, DDX42, RPA1, PSMD8, USP14, MYBBP1A, DDX41, SMS, TRIM29, RBM42, SLC39A14, SLC25A3, POLR1C, POMP, TPM4, PGP, MAP4K4, BANF1, ATG9A, ENSA, UBE2Z, RPL21, SQLE, RRBP1, TMEM33, MAL2, LANCL1, SLC16A1, PGRMC2, PRPS2, RPLP1, CUL2, PSME2, DDT, DHX9, PARVA, DNAJB11, HNRNPH2, SCRIB, ERP44, PIGS, GOLGA5, ASNS, CLDN12, CHCHD3, NME1, CIAPIN1, AGFG1, FIS1, LNPEP, PTK7, NDUFS8, DNAJC3, CORO1B, ACO2, ITGA3, MRPS22, RDH11, ARF4, SAAL1, SCARB2, NAPA, ALDH9A1, ATP5MG, PSMD9, DNAJC5, EBNA1BP2, AP1B1, ACAT1, SACK1B, CARS1, NAT10, RPE, PRKAR2A, ASCC3, GSTK1, TTC1, TPD52L2, PGRMC1, SRRM1, PRRC1, DNAAF5, CUL1, RAB13, SERBP1, RPL35A, TXNDC17, PA2G4, GNAI3, HDAC2, MVB12A, VPS35, MYO5C, PPA1, TOMM34, COMMD4, ABCD3, IRF3, PSAP, PUF60, TM9SF1, SLFN5, MANBAL, TRAF2, IL1RN, KLC1, TMUB1, NRBP1, PRDX4, PLAA, TMEM63B, GALE, NUP160, SART1, CFDP1, LMNB2, TPM3, DENR, ITPA, GABARAPL2, STAU1, MTREX, SEC23A, YAP1, PLOD1, COASY, ABCE1, PGM1, VTA1, CSDE1, MAPK1, SEC24D, COMMD2, TOP1, ETF1, RWDD1, STAT3, ADRM1, UQCRQ, PROSER2, MOGS, OGFR, GNA11, FKBP2, EXOSC4, PLBD2, SNX12, PGD, CCDC50, WDR44, PTPN11, LTA4H, STX7, EDC4, DLST, ST13, ROCK1, ACOT7, APEX1, G3BP1, PSMD2, PKP2, ATAD1, NOB1, MEAK7, PPP2R2A, EMC8, RAB2A, TXNRD1, SH3BP1, ADIPOR1, PEBP1, XPO7, EIF3B, FAU, PFDN5, PSMD4, LRRC8C, PTGR1, DPP3, GRHPR, FASTKD2, LARS1, ACTR2, NOLC1, QARS1, DDX1, PACSIN2, PRPF6, GSPT1, RWDD4, PPIH, ATL2, CERS2, CLPTM1, XPOT, KRTCAP2, WFS1, ESYT2, GIPC1, RBM39, ACOT13, LSM1, SRP19, NAP1L4, ECPAS, SAFB2, PPP2R5D, EWSR1, EIF2A, CCAR2, RSU1, PSMD7, CHSY3, ITM2B, ABCF3, TECR, TUBGCP3, SPTBN1, DDX60, CCDC43, ECI2, SMC2, CDH1, CRYZ, ITGB1, CNN2, LYPLA1, RICTOR, RPS3A, RRP7A, SLC37A2, SPR, MLEC, CALD1, TTLL12, NUP133, FBL, HLA-A, RRAS, UNC45A, ACTN4, ABI1, IPO9, UBE2O, GNPDA1, GNL3, SH3GL1, DCTN2, ARF3, DKC1, C1QBP, AK2, F11R, PAFAH1B2, CTSB, SPRYD4, TMTC3, RNF13, MRPL49, ATIC, IARS1, PSMC4, GTF2I, ELAVL1, ARPC1A, ARPC5L, CALM1, PGLS, NDUFV2, PSMC1, SNRPD2, ALDH16A1, TOR1AIP1, OGA, ACOT8, OGDH, STX8, ACTL6A, DNAJC9, RTN4, RNH1, BROX, EDF1, STX6, TPT1, GATD1, NCKAP1, SELENOH, LRBA, RPA3, NFKB2, MTDH, TUBG1, SORD, LGALS8, PYM1, MYO9B, TCEA1, PLEKHA5, BZW2, THBD, PIR, ERP29, RPA2, UBQLN1, SRPRA, CAPZB, UFM1, RPRD1B, DDX23, DPM3, SNRNP27, IK, ARHGDIB, RIOK3, COX6C, PSMA6, ATG3, VAMP8, DDX39A, LUC7L3, RPS15, RP2, RPL15, RAB27B, ADSS2, SUB1, GORASP2, WDR77, TBC1D5, MCM2, GOLPH3, HEBP2, TMEM205, TNPO2, UMPS, NT5C, PURB, EFHD2, PDCD11, NPC1, ACTR1A, ALG2, ERC1, HACD3, NUP85, TMEM245, DGKA, LSM8, RAB11B, AHCYL1, CNOT12, ARHGAP1, IPO7, CCDC6, PCBP1, NDUFS5, NUP214, C1orf116, ANO10, SEPTIN11, CHMP4B, TWF1, OPA1, SEPTIN7, SLC25A6, ATP6V1B2, NUDT5, PRPSAP1, AZGP1, EHD4, LSM6, ANXA8, NFS1, PLS3, RBMX, PSMD13, ETFA, PHPT1, IL18, CHMP1A, LRRC47, YWHAB, CD151, SLC25A25, NUP88, SNRPB, CISD2, NSUN2, CNDP2, NAGK, C19orf33, COPS7A, EIF3L, MATR3, MIA3, RAB38, GLG1, NMT1, COPS5, GNAI1, NGDN, SF1, GSS, TRMT1, SYAP1, EEFSEC, SGPL1, IPO4, CUL4B, TIMM44, HDHD2, RRAGD, SLC30A1, ANXA4, DDX19A, VAMP7, RFC2, STK3, NUDT1, NHERF1, PDHA1, NAP1L1, BTF3L4, ALCAM, ATL3, PITPNA, HNRNPH3, CKAP5, RARS1, PFDN2, KDELR1, VCL, IDH1, OXSR1, STK26, UBA5, METTL3, UAP1, CYRIB, PFDN6, PSMA2, FAM120A, SLC25A11, DDX47, GNA15, TIGAR, IMMT, HSPA4, DNAJB6, MYH10, TOR1AIP2, NSF, GGCT, RPS27, CTPS1, EIF3D, EEF1E1, IGF2R, LRRC8A, ATP2B1, KPNA6, IGF2BP3, SH3BGRL, H1-0, CSNK2A1, PTPA, NDUFS3, CLIC4, NCEH1, NDUFS7, LAMB3, USP5, PTPN12, SBDS, TBC1D2, PPAT, EFTUD2, FXYD3, MACF1, EIF1, AKR1B1, OLA1, IFT25, GPHRB, SLC25A10, PCYT2, ENOPH1, ATP6V0A1, ATP5F1D, DDB1, RAC1, GPR107, PURA, EPS8L2, RPL36A, PPP5C, EIF3M, CIAO1, PMPCB, DIAPH1, TJP1, UBA6, EIF3I, PPP2R1A, ATP13A1, RPLP0, MAPRE1, HAX1, MYDGF, EMD, DYNLRB1, EPB41L2, RIN1, MYL6B, FERMT1, SEC63, RAB6A, ARHGEF2, ACLY, HSD17B7, NME2, EIF5, MRPS27, ACSL1, PSMD1, HNRNPA3, RANBP3, ABHD12, LSR, MSMO1, NIBAN1, FAF1, HYPK, HSDL2, GOT1, RACK1, GMPS, ARL6IP1, STARD3NL, AGTRAP, CD47, TP63, AP3B1, IFITM3, HMGB1, SCPEP1, MTPN, RPL10A, USP39, PPIF, TNPO3, ZNF207, STAMBP, HGS, RAB7A, TOLLIP, CD58, OSBPL9, SLC9A6, RPL5, MARK2, LAMTOR1, VPS28, AIFM1, SIGMAR1, PPFIBP1, FAM241A, SNRPA1, RALA, STIP1, ACAD9, DCTN1, SRP14, AP1S1, SLC7A2, IPO5, HIBADH, RDX, NDUFB9, PPME1, GCLM, ACSL3, ANP32A, KPNA3, ARHGDIA, JAGN1, PDCD6, CZIB, EIF4G1, GAR1, EIF2S1, RPL6, TARDBP, FAH, ASDURF, PNPLA6, NUTF2, MGST1, AP1M1, BZW1, SRP68, EEF1D, DAZAP1, OCIAD2, ERGIC3, S100A8, SCAMP3, DYNLT1, BTF3, IAH1, ECHS1, FBXO2, CHMP4C, PPIL1, SF3B3, RPL8, TALDO1, PCYT1A, SCFD1, PSPC1, SLK, EIF3H, NOL6, EMC7, SLC25A12, NOP2, SRP72, MCM5, SKIC8, SELENOF, NIT2, MAP7D1, RAB29, UQCR10, BAX, PAICS, NUP107, G6PD, PPP1CA, ACADVL, ADSL, CASP8, RRM1, PFAS, SLC39A10, STAT2, STK39, PRDX5, HMGN1, ITPK1, NPC2, KTN1, ADIRF, CDK9, TPP2, KLC3, LIPE, PDAP1, PSMA5, SLC39A6, NCOA4, NOL10, PPP1R12A, GSK3B, PPP4R1, UCHL3, SRSF1, RDH14, SHTN1, UFC1, KHDRBS1, BASP1, COMMD1, ACOX1, CLUH, RAE1, LMBRD1, DNAJC19, NOP58, LTN1, NUBPL, FAM3C, RAB21, NDUFS2, CD63, PTGES2, PRPF8, HUWE1, TMX2, DERA, STAM, RCN1, PPP1R18, RPL23, SUMF2, MRI1, RFC4, SYNCRIP, MSH2, NOMO2, CLPB, FTL, SAMM50, CDC5L, AGO4, TUBGCP2, GAPVD1, BNIP1, COPS2, AMPD2, SMARCB1, EIF3CL, GPRC5A, DDX18, FRG1, SF3B4, MVD, TLN1, UBTF, HDGF, NDUFA2, MAP4, ZC3H15, EIF6, ATOX1, KPNB1, UGGT1, CSK, PAM16, CAP1, UBA2, ARPC3, LSM14B, CD82, MDH1, DRG2, GNG5, SRM, PRMT5, WASF2, NPEPPS, CPSF6, GPS1, BRD4, PTGES3, CEBPB, DLAT, TRIP10, DTYMK, DCK, SEC24B, COPS4, YARS1, SNCA, NRAS, HK2, CNOT1, PLGRKT, PXN, DNM1L, SEL1L, RFT1, SEC23IP, AP2B1, UBE2V2, PCBP2, MICALL1, PRP4K, ASAH1, MRPL12, FH, SPTAN1, STX4, TPM1, GOLGA3, RPL10, PAPSS1, ATP2A1, AFDN, PRSS8, CAPG, MRTO4, RAP1GDS1, SCP2, ELOB, NUP98, CPNE1, SNRPB2, PAFAH1B1, CNP, MTAP, DDX46, ARPC2, AKR7A2, ALDH7A1, PSMB5, HACD2, SERPINH1, DNAJC13, YWHAH, SLC25A27, CDK1, MSH6, FNTA, PSMB6, TKFC, CCDC47, UPF1, PSMB2, HNRNPUL2, TM7SF3, PPP1R2, FAS, HIKESHI, RRP1, SACK1H, GSDME, CLIP1, NDUFA5, ZNRD2, NUDT21, MYO6, BAIAP2, PPP3CB, CUL3, ATP6V1C1, TRIM21, CDK5RAP3, SNX5, BAG6, ERO1A, XPO1, RBM25, PPP1R7, RAB35, TXNL1, NUP54, RAB34, MAP1B, PLD3, STX5, CBX3, CD109, RPL24, P4HA2, CMPK1, CAND1, CHMP6, DNASE2, EIF3F, UBXN1, STX18, PXMP2, SCAMP4, PALLD, NT5DC2, DHRS7, METAP2, KIF5B, TMA7B, TRIR, PCNA, NASP, ANP32E, DECR1, EIF5B, MCM3, SGTA, DYNC1I2, SACM1L, GFUS, SSR3, CAPN2, VPS26B, SF3A3, SLC27A4, COA3, PDCD4, STAT1, FUS, TRIM25, SLC26A2, RHOG, RRS1, PML, IDI1, TSC22D1, SUGT1, TELO2, AKR1A1, RFC3, PPP2CB, AHCY, KPNA4, NUMB, RAB3GAP2, TOMM5, ADK, PRPF3, GPX4, WASHC4, ABCC1, MZT2B, CORO1C, MCM4, IQGAP2, GM2A, ANP32B, MCM7, DCUN1D1, GART, EMC1, GALNT2, PSMD5, OSBPL10, DDB2, TSG101, CLMN, FLOT1, OAS2, CTNNBL1, TCIRG1, RELCH, STX12, RPL19, CAB39, UBE2L3, DDX24, SYPL1, RAI14, OCLN, VPS45, TMEM192, RPLP2, CTNND1, SPTLC1, EFNB1, LARP4B, HLA-C, CSNK1A1, ZW10, IL1B, DYNC1LI2, PLIN3, ECHDC1, ARL8B, DCPS, PSMC5, PSEN1, CNOT3, PLXNB2, PPP1CC, ERMP1, SEC11A, MAIP1, EBP, LSM14A, ERLEC1, AP3D1, ADA, PNPT1, NAE1, CHMP3, HMGB2, UBE2V1, LUZP1, KRT18, GLO1, UBAP2L, OSBPL8, SERINC3, MMS19, FKBP1A, TRADD, ESRP1, MBD2, SARS1, PSAT1, SMARCC1, CRKL, HNRNPR, AFG3L2, LHFPL2, NCK1, NUP93, NDUFB11, GRSF1, BRK1, MANF, PIN1, LZTFL1, NUBP2, CD2BP2, WARS1, ATP6AP1, DNAJC10, FXR2, KARS1, NDUFB7, CNOT9, JPT1, YBX1, CMAS, SLC20A1, CSTF2, CD44, TRIP13, PDCD5, ATXN2L, IMPDH1, EIF4E2, GLOD4, YKT6, ATP9A, NOC4L, PNN, PMPCA, IDH3A, PPP6R1, PON2, UBXN7, CTNNA1, STRN3, GMPPA, OSBP, GOLGA7, LSM12, PACSIN3, GDI2, PITPNB, ARFIP1, RETSAT, CLIP2, AP2S1, C12orf57, PYCR2, CLINT1, RBM4, CHTOP, SNRPC, VPS37A, VAT1, PRXL2A, AKR1C2, PIP, POLR2H, AP2A1, FDPS, RANBP2, PHLDB2, NPTN, MRPS9, PSMD11, ALDH3A2, FAM50A, ATP6V0C, HSPA4L, NSDHL, SLC25A13, CSTB, RAB9A, AK1, PIGU, MSN, PSMD10, ACOT9, BPNT1, ENO3, CTTN, GSR, ACO1, ACSS2, POLR2E, TIMM13, TIMM50, PPL, SRRM2, OAS3, ATP6V1H, DNAJA1, MARCKS, MAVS, ARL6IP4, SPATS2L, ABHD14B, NBR1, APLP2, DARS1, MX1, LAMTOR2, UFL1, UPP1, CAVIN3, RIMOC1, NNMT, CETN2, NCBP2, PLOD2, MYO5A, UBA3, RAD50, PSMA1, LAMA3, WASHC3, SH3KBP1, EPHA2, SRXN1, WASHC2A, NXN, DHX36, CAST, PSMF1, PSMD6, ADI1, ERAP1, XPNPEP1, SMC4, SPCS1, DBN1, RPL18A, SLC2A3, RAB3D, GPD2, API5, SEC14L2, ANXA6, SNX2, TOMM40, SFXN1, SHC1, ARPP19, STXBP3, PSMD12, SUMO2, TWF2, ERLIN1, CTBP1, NUCB1, NAA15, MVP, ITPR3, LAMP2, ME2, PIGT, CHMP2B, SERPINB1, FKBP5, SRC, PSMB1, SAR1B, PSMC6, DTD1, USP7, ABCF2, DUSP3, STK24, TSNAX, PREB, MAPK14, CRK, TMPO, PPA2, RTCB, MFSD1, DSTN, CSTF3, NAXE, FAR1, MCU, HNRNPA0, REEP4, COMT, GOLIM4, PPP1R13L, REXO2, RPL14, TNFRSF10B, BIRC2, VPS37B, NAA50, PRKAA1, ZNG1B, PYGB, ALDOC, RAB5B, PPT1, FHL1, RPS21, RNF126, SCRN1, GCLC, ESD, TRA2B, UBA1, SPCS3, PLCB3, ATRIP, LIN7C, EIF3G, EIF2S3, NUP205, SRSF8, FDFT1, RPS27L, EGFR, UGDH, FKBP4, EIF4B, DPM1, CDC42, VASP, EIF2B4, UQCRB, VAC14, RAB10, ZPR1, NOP56, PTPN2, NUCKS1, SSBP1, ADH5, EIF2B2, EXD2, ENDOD1, XPO5, PRPSAP2, LDLR, TMSB10, RBBP6, TTYH3, ACBD5, TJP2, CTSC, TRIM16, ACTBL2, MAPKAP1, TRAPPC3, PSMB4, CLTB, SOD2, MYO1E, MTOR, SRSF9, PAIP1, GNS, PDIA3, SERPINB6, GNG12, TARS1, PYCARD, TIMM8B, VPS4B, COPB1, SF3A1, NARS1, LUC7L2, ORMDL2, RPL28, TACSTD2, ACTR1B, IRF6, CSNK2A2, LAMP1, DBI, ARL3, AP3S1, DNM2, BLMH

Column: mbio.03194-25-s0004.xlsx-Monolayer_and_Calcium-Unnamed_1
Genes (375): U2AF2, CALML5, YWHAQ, VIM, PABPN1, ITGA6, H1-3, VCP, RPL26, EIF5A, STOML2, HSD17B12, RPL23A, CAV1, S100A14, ACP1, BCAP31, PSMC3, RPS16, CAV2, SLC2A1, DDX17, ATP6V1G1, HNRNPU, ETFB, ARF5, IARS2, PDCD6IP, HADHA, ACTR3, COPA, TMED9, RPL29, PCCA, RCN2, CFL1, DSP, HSP90B1, ATAD3A, TUBB, SSR4, PGAM1, RPL4, KHSRP, NDUFB10, ARCN1, LRPPRC, PRKDC, PHB1, EIF4A3, YWHAE, SEPTIN9, SFPQ, RPS11, TUFM, NAMPT, HMOX2, RPL7, HSPA8, FLNA, RPS23, SUCLG2, ALDH1B1, STMN1, ATP6V1E1, RPS24, CHMP2A, PSMA4, RPN1, RPL11, LDHA, IDH3B, AIMP1, ACADM, S100A11, ERH, LGALS3BP, COL17A1, VDAC2, S100A6, SUCLA2, PEF1, SEC31A, NOTCH1, CAVIN1, CCT2, ANXA11, RPL13A, ATP5PB, SND1, RALB, DHCR7, ANXA1, SLC38A2, EEF2, SERINC1, CANX, MAP1LC3B2, PARK7, RPS8, DHCR24, RTRAF, RPS9, ATP5PD, HSP90AA1, STT3A, ATP5F1B, CCT7, TCP1, RPL7A, LGALS3, S100A9, PKP3, ATP5PO, WDR1, RPS6, FARSA, COPG1, SEPTIN2, PABPC1, PLP2, FASN, FSCN1, ERLIN2, HNRNPAB, PCK2, PFKP, NUCLEOLIN, ANXA7, MCCC2, PSMC2, SQSTM1, RPS2, CLTC, HSPD1, YWHAZ, ATP5ME, EIF3J, YWHAG, RPS3, CPS1, RPS19, NPM1, AIMP2, LASP1, H1-10, ATP5F1C, PTPRF, LAP3, RPL22, PPIB, DCD, ALDH18A1, RPL35, DSG3, RPSA, RPL13, EEF1G, LMAN1, VDAC3, GALNT3, TIAL1, SLC25A5, MFGE8, CCT4, PC, IGF2BP2, RPL34, GNAI2, RPL17, IKBIP, ANXA2, BSG, TES, TFG, TUBB3, RUVBL2, PHGDH, TMED7, DDX3X, PYCR1, APRT, TMOD3, RPS14, ARPC4, EIF2AK2, PCCB, PDLIM1, SDHA, NTPCR, ALDOA, SNF8, RPS18, RPL38, COX5B, LYPLA2, CYB5R1, STOM, H2AX, EEF1A1, PSMD3, ALDH1A3, MYL6, MTHFD1L, CD9, NDUFA9, CCT8, TMED10, HSPB1, PRNP, AHSA1, HNRNPC, VDAC1, GCN1, HSPE1, MYO1C, CCT3, PDHB, ETHE1, NDUFS1, PYGL, TPI1, EZR, RPS17, HSPA5, SQOR, HADHB, RPL27A, LRRC59, CD59, ATP5F1A, LGALS1, DVL1, ATP1B3, HNRNPF, ATP6V0D1, LONP1, CKAP4, SSR1, CDCP1, RAP1B, HSD17B10, UTP14A, PFN1, SHMT2, OAT, PSMA7, HSPA1B, HNRNPDL, ITGB4, CAD, EPRS1, SLC1A5, RPS28, RPL27, HK1, COX5A, CYB5R3, IDH2, OXCT1, NACA, TAGLN2, GFM1, GLS, EMC2, PGK1, HSP90AB1, TUBB2A, HNRNPA2B1, VPS25, MYOF, GNAS, HNRNPA1, RPS10, SLC3A2, MTHFD1, SUCLG1, RPS7, RPS20, IFI16, SERPINB5, RPS5, RAB1A, PKM, JUP, RPL12, CBR1, PLEC, MAPK1IP1L, EIF4A1, H2BC12, SLC7A5, RPS25, SEC61G, VAPA, TKT, UQCRC1, C11orf98, RPN2, CSTA, CLIC1, YARS2, S100A10, SAR1A, FUBP1, UQCRC2, RAB5C, RPS26, HNRNPL, AHNAK2, LMNA, DYNC1H1, CALR, FLNB, H1-5, RUVBL1, RBM3, PDIA4, COPE, RPS13, THRAP3, PHB2, ACTC1, CCT6A, GPX1, RPL31, HNRNPM, LDHB, HNRNPK, IQGAP1, HNRNPH1, PRDX2, MMP14, APP, CCT5, RPS4X, XRCC5, HSPA9, TMED2, HYOU1, ATP1B1, DDOST, PDIA6, SRP54, MYO1D, COPB2, HNRNPD, TMEM43, RAN, RAB14, SEC22B, MCCC1, CLTA, MYL12B, TMEM126A, ATP2A2, ATP1A1, ESYT1, MYO1B, TMED4, DDRGK1, PRDX3, TUBB6, ARF6, P4HB, GNB2, COXFA4, ACTN1, ARL6IP5, CHP1, NDUFB4, CLPX, CHMP4A, TRAP1, SRRT

Column: mbio.03194-25-s0004.xlsx-Monolayer_and_Calcium-Unnamed_2
Genes (28): TMEM109, TUBA1A, MED12, GAPDH, TSFM, RBM28, NOP16, TAF15, ACACA, DNAJA3, TUBB4B, SFN, TMCO1, ENO1, GCDH, MRPS5, ZNF593, MYH9, DSC1, NDUFB3, KRT78, TUBA4A, AHNAK, UTP3, VWA8, S100A2, JAK1, IFNGR1

Column: mbio.03194-25-s0004.xlsx-Monolayer_and_Calcium-Unnamed_3
Genes (33): BTBD1, SMN1, CCHCR1, SF1, CEBPB, HOXC9, CEBPA, TMF1, KAT2B, TBP, PLK1, CDC20, NR4A1, MDM2, GTF2B, TAX1BP1, DDX11, TOP1, PPME1, CDH1, AP3D1, KDM5C, TAF1, BTBD2, TP53, OAZ1, POMP, CUL3, KIF20A, EP400, CASP8, BRD4, TOPBP1
